Source: Rummagene, which extracts columns of genes from supplementary tables. Genes are given as human symbols even where the study used another organism, and not in the table's order.

Genes (175): AARS2 AATF ABI2 ACSS1 ACTG1 ADCY6 AFAP1 AGO2 AGR2 AREG AREL1 ARHGAP4 ARID3A ARPC2 ATP1A1 BAX BOLA2 BSG CANT1 CCND1 CCT6A CD320 CD44 CD52 CD9 CDCA8 CDH3 CENPO CKB CLIC1 COL3A1 COL4A1 COL4A3 COLGALT1 CSN2 CSTB CTBP2 DAXX DDX39A DECR2 DKC1 DNAJC5 DNMT3A EEF1G EFHD2 EIF2S3 ELF3 ENO1 EPS8L3 EZR FDFT1 FHL2 GGT6 GOLPH3L GPR160 GPX2 GSS GSTP1 H2AC14 HDAC1 HEPH HMBS HSD11B2 HUWE1 IER3 ITPR3 KHSRP KPNA2 KRT18 KRTCAP2 LAMA5 LARP1 LGALS1 LGALS4 LLGL2 LSM14B MCM6 MKI67 MLEC MVP MYBL2 MYOF NANOS3 NCK2 NCKAP1 NDRG1 NFKBIE NONO NPM1 NQO1 NSD2 ODC1 OR4K17 OR8H3 P3H2 PA2G4 PAQR4 PAQR8 PARP4 PDK3 PHF19 PHLDA2 PLAGL2 PLEC PLEKHG5 PLIN3 POLR1D PPP1CC PRKCD PTMA PYCARD RAE1 RALGDS RAP1GAP2 RAPGEFL1 RCN1 RHCE RLIM RNF114 RPL11 RPL13 RPL19 RPL23 RPL27 RPL5 RPL8 RPLP1 RPS12 RPS15 RPS2 RPS29 RPS4X RPS7 RPSA SAPCD2 SERPINB1 SIGLEC8 SLC25A6 SNRPA SNRPA1 SNRPD2 SPARC SPINT2 SPOCK1 SRI TAP1 TAX1BP3 TESC TFRC TIMM17B TIMP1 TK1 TKT TMBIM1 TMC4 TMED3 TMED9 TMPRSS5 TMSB10 TRIM5 TSEN54 USP11 VIL1 VIM VMP1 WDR1 YBX1 YWHAH ZFYVE26 ZNF225 ZNF580 ZNF611 ZNF629 ZNF671 ZNF706
Column: pone.0056153.s003.xls-Mtx-Gene_Name
Caption: to be up-regulated and 860 down-regulated in metastatic liver tissues (Figure 3D and Supplemental **Table S2**)  List of genes upregulated or down regulated in metastatic liver lesions in comparison to normal liver tissue. (XLS)  Click here for additional data file

Genes (222): AARS2 ACOT9 ADCK2 ADPRS AMMECR1 AP3M2 ARHGAP26 ARHGAP9 ARHGEF11 ARL8A ATP1A1 ATP5MF ATP6V1F AXIN1 BET1L BIRC3 BLVRA BOLA2 BOLA3 BRI3BP BSG BTN3A1 BTN3A3 BUD31 C18orf21 C1orf35 CAMSAP1 CAPN10 CARD11 CAST CCDC34 CCL5 CD52 CDC42BPG CDKN1B CETN2 CKB CKLF CNIH4 COA6 CRIP1 CROCC CRTC2 CSTPP1 CUL7 DDX39A DDX55 DHX58 DIABLO DNMT1 DYNLRB1 E4F1 EFNA4 ENOPH1 FAM111A FBF1 FSAF1 FTSJ3 GABRE GBP2 GBP4 GMFB GNG5 GPC3 GPR137 GTPBP4 GYG1 H2AZ2 H3-3A HENMT1 HERC6 HEXD HFE HLA-A HLA-B HLA-DQA2 HLA-F HLA-G HMGB1 HMGN1 HPS6 HSPA4 IFI16 IFI27 IFI6 IGBP1 IGL ILF2 INIP ISG15 ISG20 JADE2 JMJD1C JRK KIFC2 KRT10 KRTCAP2 LBR LHX4 LRP10 LSP1 MAEA MAN1B1 MAX MEA1 MED12 METTL5 MIF4GD MORC2 MRPS21 MX1 MZF1 NCOA5 NHSL3 NME2 NOD2 NUP62 OAS1 OASL OGFR PABIR2 PARP10 PHF19 PHF20L1 PHIP PIGF PIGX PIK3IP1 PLIN3 PLVAP PLXDC1 PLXDC2 POLR1H POP7 PPP1R21 PPP1R35 PRKD2 PSIP1 PSMB9 PSMD2 PSMD4 PSME2 PTHLH PURA RAB24 RABGAP1L RABL6 RBM26 RBX1 RELB REPIN1 RHEBL1 RHOC RNF31 RNF4 RPN2 RPP21 RPS6KA1 RRAGD SCFD2 SCNM1 SCPEP1 SERPINB1 SERTAD2 SERTAD3 SGSH SKAP2 SLC16A7 SLC22A2 SLC25A6 SLC52A2 SMARCA4 SMARCC2 SNAP47 SNRPA SNRPB SNRPE SPINK1 SQSTM1 SSBP4 ST6GALNAC4 STAT1 SURF6 TAP1 TCEAL9 THEM4 THY1 TIMM29 TK1 TLR5 TMEM63B TNPO3 TRA TRIM11 TRIM38 TRIM65 TRIOBP TTC9C TUBA1B TUBG2 TYK2 UBD USP1 USP14 USP18 UTP14A UTP6 VPS50 WDSUB1 WHRN WIZ WWP2 XPA XRCC1 ZBTB17 ZNF267 ZNF544 ZNF580 ZNF652 ZNF671 ZNF706 ZNF775
Column: pone.0056153.s002.xls-HCC-Unnamed_2
Caption: the results is presented as two-way Venn diagram in additional Figure S1A and Supplemental **Table S1**  List of the 198 genes upregulated in HCC samples of the two independent datasets, in comparison to liver control biopsies. (XLS)  Click here for additional data file

Paper: PMC3575468
